Paper: PMC7806635
Source: Rummagene, which extracts columns of genes from supplementary tables. Genes are given as human symbols even where the study used another organism, and not in the table's order.

Column: 41598_2020_Article_79952.nxml--Gene
Caption: the entire POR gene including all exons and adjacent intron regions, resulting in genotype POR***1**  Genotypes of POR, CYP1A2, CYP2B6, CYP2C8, CYP2C9, CYP2C19, CYP2D6 and CYP3A4 in HepaRG cellsPORCYP1A2CYP2B6CYP2C8CYP2C9CYP2C19CYP2D6CYP3A4CYP3A5
Genes (9): CYP1A2 CYP2B6 CYP2C19 CYP2C8 CYP2C9 CYP2D6 CYP3A4 CYP3A5 POR
